Paper: PMC8234447
Gene lists read by software from the paper's tables and supplementary files (Rummagene). Names were converted to human gene symbols, whatever the organism studied; row order is not kept.

Column: genes-12-00934.nxml--Gene
Genes (9): F11 SERPINC1 F5 F13A1 F12 ABO F2 FGG KNG1
